Source: Rummagene, which extracts columns of genes from supplementary tables. Genes are given as human symbols even where the study used another organism, and not in the table's order.

Genes (2428): AAK1, ABCB1, ABCC1, ABCC3, ABCF1, ABHD12, ABHD17A, ABHD2, ABHD5, ABI3, ABLIM1, ABRACL, ABTB1, ACAP1, ACAP2, ACAT2, ACER3, ACOT9, ACP1, ACSL1, ACSL4, ACTB, ACTG1, ACTN4, ACTR2, ACTR3, ADA2, ADAM10, ADAM17, ADAM19, ADAM9, ADAMTSL4, ADAP2, ADAR, ADARB1, ADD3, ADGRE2, ADGRE5, ADGRG1, ADGRG3, ADGRG5, ADH5, ADM, ADORA2A, ADSS2, AFDN, AFF3, AFTPH, AGPAT3, AHI1, AHNAK, AHR, AHRR, AIDA, AIF1, AIFM3, AIM2, AIMP1, AIP, AK8, AKAP13, AKAP17A, AKAP9, AKIRIN2, AKNA, AKR1A1, AKR1B1, AKR1C3, ALCAM, ALDH1A1, ALDH2, ALDH3B1, ALG2, ALKBH7, ALOX5AP, ALYREF, AMD1, AMPD2, ANAPC11, ANAPC16, ANK3, ANKIB1, ANKRD12, ANKRD13D, ANKRD49, ANP32A, ANP32B, ANP32E, ANTXR2, ANXA1, ANXA2, ANXA2R, ANXA3, ANXA4, ANXA5, ANXA6, ANXA7, AOAH, AP1S2, AP2A1, AP2M1, AP2S1, AP3M2, APBB1IP, APEX1, APLP2, APMAP, APOBEC3A, APOBEC3G, APOBR, APOL3, APOL6, APP, APPL1, APRT, ARAP1, ARAP2, ARB2A, ARF1, ARF3, ARF5, ARF6, ARGLU1, ARHGAP10, ARHGAP15, ARHGAP17, ARHGAP22, ARHGAP24, ARHGAP25, ARHGAP26, ARHGAP27, ARHGAP4, ARHGAP45, ARHGAP5, ARHGAP9, ARHGDIB, ARHGEF1, ARHGEF18, ARHGEF3, ARID1B, ARID2, ARID3A, ARID4B, ARID5B, ARL4C, ARL6IP4, ARL6IP5, ARL8B, ARMH1, ARPC1A, ARPC1B, ARPC2, ARPC3, ARPC5, ARPC5L, ARPP19, ARRB1, ARRB2, ARRDC4, ASAH1, ASAP1, ASH1L, ASNS, ASPH, ASXL1, ATF3, ATF5, ATF7IP, ATG3, ATM, ATOX1, ATP11B, ATP13A2, ATP1B3, ATP2A3, ATP2B1, ATP2B4, ATP5F1A, ATP5F1B, ATP5F1C, ATP5F1D, ATP5F1E, ATP5IF1, ATP5MC1, ATP5MC2, ATP5MC3, ATP5ME, ATP5MF, ATP5MG, ATP5MJ, ATP5MK, ATP5PB, ATP5PD, ATP5PF, ATP5PO, ATP6AP1, ATP6V0B, ATP6V0C, ATP6V1A, ATRX, ATXN7, AZI2, B2M, B3GNT2, B3GNT7, B4GALT1, BAALC, BACH1, BACH2, BANF1, BANK1, BASP1, BATF3, BAZ1A, BAZ2B, BBIP1, BBX, BCAS2, BCAT1, BCL11A, BCL11B, BCL2, BCL2A1, BCL3, BCL7A, BCL7C, BCL9L, BDP1, BEX4, BHLHE40, BICRAL, BID, BIN1, BIN2, BIRC3, BIRC6, BLNK, BLVRA, BLVRB, BMAL2, BMF, BMP2K, BOD1L1, BPTF, BRD1, BRD2, BRD7, BRI3, BRK1, BTF3, BTG1, BTG2, BTG3, BTK, BTN2A2, BTN3A1, BUB3, BUD23, BUD31, BZW1, BZW2, C1GALT1, C1QBP, C3AR1, C5AR1, CACNA1A, CACNA2D3, CACUL1, CACYBP, CALCOCO1, CALCRL, CALHM6, CALM1, CALM3, CAMK1, CAMK4, CAMKK2, CAMLG, CAPG, CAPN2, CAPRIN1, CAPZA2, CARD11, CARNS1, CASP1, CASP4, CASP5, CASP8, CAVIN3, CBFA2T3, CBL, CBLB, CBR3, CBX3, CCDC146, CCDC167, CCDC186, CCDC50, CCDC59, CCDC6, CCDC66, CCDC69, CCDC85B, CCDC88A, CCDC88C, CCL2, CCL22, CCL4, CCL5, CCL8, CCND2, CCND3, CCNG2, CCNL1, CCR1, CCR7, CCSER2, CCT2, CCT3, CCT4, CCT5, CCT6A, CCT7, CD164, CD1C, CD1E, CD2, CD22, CD226, CD244, CD247, CD27, CD274, CD2AP, CD300A, CD300LF, CD302, CD33, CD37, CD38, CD3D, CD3E, CD3G, CD4, CD40, CD44, CD48, CD5, CD52, CD53, CD58, CD6, CD63, CD68, CD69, CD7, CD72, CD74, CD79A, CD79B, CD81, CD82, CD83, CD84, CD86, CD8A, CD8B, CD9, CD93, CD96, CDC26, CDC42, CDC42EP3, CDC42SE1, CDC42SE2, CDK14, CDK2AP1, CDK2AP2, CDKN1A, CDKN1B, CDKN1C, CDKN2D, CDYL, CEBPA, CEBPB, CEBPD, CEBPZ, CELF1, CELF2, CEMIP2, CENPK, CENPS, CEP170, CERS6, CERT1, CFAP97, CFL1, CFLAR, CFP, CHCHD1, CHCHD10, CHCHD2, CHD2, CHD3, CHD4, CHD9, CHI3L2, CHML, CHMP4B, CHP1, CHST12, CHST2, CHST7, CHURC1, CIAO2B, CIB1, CIITA, CIMAP1B, CIRBP, CKB, CKLF, CLCN5, CLCN7, CLDND1, CLEC10A, CLEC12A, CLEC2B, CLEC2D, CLEC4E, CLEC7A, CLIC1, CLIC2, CLIC4, CLN8, CLPTM1, CLTA, CMC1, CMPK1, CMTM6, CMTM7, CNBP, CNDP2, CNN2, CNOT6L, CNPY3, CNST, CNTLN, COBLL1, COL9A2, COMMD6, COMT, COPB1, COPS6, COPS9, COPZ1, CORO1A, CORO1C, COTL1, COX16, COX17, COX4I1, COX5A, COX5B, COX6A1, COX6B1, COX6C, COX7A2, COX7A2L, COX7B, COX7C, COX8A, COXFA4, CPEB4, CPM, CPNE3, CPPED1, CPT1B, CPVL, CRBN, CREB5, CREBRF, CREG1, CREM, CRIP1, CRLF2, CRTAM, CSDE1, CSF1R, CSF2RA, CSF2RB, CSGALNACT2, CSNK1G2, CST3, CST7, CSTB, CTBP2, CTNNA1, CTSB, CTSD, CTSG, CTSH, CTSL, CTSS, CTSW, CTSZ, CTTNBP2NL, CUL1, CUTA, CWC15, CWF19L2, CX3CR1, CXCL1, CXCL10, CXCL11, CXCL16, CXCL2, CXCL6, CXCL8, CXCL9, CXCR3, CXCR5, CXXC5, CYB561A3, CYBA, CYBB, CYBRD1, CYC1, CYCS, CYFIP1, CYFIP2, CYLD, CYP1B1, CYP51A1, CYRIA, CYRIB, CYSLTR1, CYTH1, CYTH4, CYTL1, DAAM1, DAD1, DAPK1, DAPP1, DARS1, DBI, DBNL, DCAF5, DCAF6, DCLRE1C, DCP2, DDIT4, DDOST, DDT, DDX17, DDX18, DDX21, DDX24, DDX3X, DDX46, DDX5, DDX50, DDX6, DDX60, DEDD2, DEF6, DENND3, DENND5A, DENND5B, DERL3, DESI1, DGAT1, DGKA, DGKD, DGKZ, DHRS7, DHX36, DHX58, DIAPH1, DIAPH2, DIP2A, DMAC1, DMTF1, DMXL2, DNAJA2, DNAJC1, DNAJC15, DNAJC19, DNAJC21, DNAJC8, DNAJC9, DNASE1L3, DNM2, DNMBP, DOCK10, DOCK4, DOCK5, DOCK8, DOK2, DPEP2, DPM3, DPYD, DPYSL2, DRAM1, DRAP1, DSE, DST, DSTN, DUSP1, DUSP16, DUSP2, DUSP4, DUSP5, DUSP6, DYNC1LI1, DYNLL1, DYNLT1, DYNLT2B, DYRK2, EAF2, EAPP, EBF1, EBI3, ECE1, EDEM1, EDF1, EEA1, EEF1A1, EEF1B2, EEF1D, EEF1G, EEF2, EEF2K, EEIG1, EFCAB14, EFHD2, EHBP1L1, EHD1, EID1, EIF1, EIF1AX, EIF2AK2, EIF2S1, EIF2S2, EIF2S3, EIF3D, EIF3E, EIF3F, EIF3G, EIF3H, EIF3I, EIF3J, EIF3K, EIF3L, EIF3M, EIF4A1, EIF4A2, EIF4B, EIF4E2, EIF4EBP1, EIF4G1, EIF4G3, EIF5A, EIF5B, ELF1, ELK3, ELK4, ELOA, ELOB, ELOF1, EMB, EMILIN2, EML4, EMP1, EMP3, ENO1, ENSA, ENTPD1, ENY2, EOMES, EPB41, EPB41L2, EPB41L3, EPHB1, EPRS1, EPSTI1, ERAP2, ERBIN, ERCC5, ERGIC2, ERH, ERICH1, ERN1, ERP29, ESD, ESYT1, ESYT2, ETF1, ETFA, ETFB, ETS1, ETS2, ETV3, ETV6, EVA1B, EVI2A, EVI2B, EVI5, EVL, EZR, F13A1, F2R, FABP5, FADS1, FAM107B, FAM110A, FAM111A, FAM177A1, FAM3C, FAM43A, FAM53A, FAM76B, FAM78A, FAS, FASLG, FAU, FBL, FCAR, FCER1A, FCER1G, FCGBP, FCGRT, FCHO2, FCHSD2, FCMR, FCN1, FCRL1, FCRL3, FCRL5, FCRLA, FDFT1, FDPS, FERMT3, FES, FFAR2, FGD2, FGD3, FGD4, FGD6, FGFBP2, FGFR1OP2, FGFR3, FGL2, FGR, FHIP2A, FHL3, FKBP11, FKBP15, FKBP1A, FKBP3, FKBP5, FLNA, FLT3, FLT3LG, FNBP4, FNDC3B, FNIP2, FOLR3, FOS, FOSB, FOSL2, FOXJ3, FOXO3, FOXP1, FPR3, FSCN1, FTH1, FTL, FURIN, FUS, FXR1, FYB1, FYN, G0S2, G3BP2, GABARAP, GABARAPL1, GABARAPL2, GADD45A, GADD45B, GADD45GIP1, GALNT11, GAPDH, GAPT, GAS7, GATA3, GATM, GBP1, GBP2, GBP3, GBP4, GBP5, GCA, GCC2, GCH1, GCLC, GCLM, GCNT1, GCSAM, GDI2, GEN1, GFOD1, GGA1, GGA2, GHITM, GIMAP1, GIMAP2, GIMAP4, GIMAP5, GIMAP6, GIMAP7, GIMAP8, GK, GK5, GLB1, GLIPR2, GLO1, GLRX3, GLUL, GM2A, GMFG, GNA12, GNAI2, GNAS, GNB1, GNB2, GNB4, GNG10, GNG2, GNG5, GNG7, GNL3, GNLY, GNS, GOLIM4, GPAT3, GPBAR1, GPCPD1, GPR171, GPR174, GPR183, GPR65, GPR68, GPRIN3, GPX1, GRAP2, GRB2, GRK2, GRK3, GRN, GRSF1, GSN, GSPT1, GSR, GSTK1, GSTP1, GTF2I, GTF3A, GTF3C6, GUCY1A1, GUCY1B1, GUK1, GYPC, GZMA, GZMB, GZMH, GZMK, GZMM, H1-0, H1-10, H1-2, H1-3, H2AZ1, H2AZ2, H3-3B, HADHA, HBP1, HCK, HCST, HDAC9, HDGF, HERC1, HERC2, HERPUD1, HES4, HEXD, HHEX, HIF1A, HIGD2A, HINT1, HIPK2, HIPK3, HIVEP1, HIVEP2, HK3, HMG20B, HMGA1, HMGB1, HMGB2, HMGCS1, HMGN1, HMGN4, HMOX1, HNMT, HNRNPA0, HNRNPA1, HNRNPA2B1, HNRNPC, HNRNPD, HNRNPDL, HNRNPF, HNRNPH1, HNRNPH2, HNRNPM, HNRNPUL1, HOMER2, HOPX, HP1BP3, HSBP1, HSH2D, HSP90AB1, HSP90B1, HSPA8, HSPA9, HSPB1, HSPD1, HSPE1, HSPH1, HTATIP2, HVCN1, ICAM3, ID2, ID3, IDO1, IDS, IER2, IER5, IFI16, IFI27L2, IFI30, IFI44, IFI44L, IFI6, IFIT1, IFIT2, IFITM1, IFITM2, IFITM3, IFNGR1, IFNGR2, IFNLR1, IFT20, IGFBP4, IGFLR1, IGLL5, IGSF6, IK, IKZF1, IKZF2, IKZF3, IL10RB, IL12RB2, IL13RA1, IL17RA, IL18, IL18R1, IL18RAP, IL1B, IL1R1, IL1RAP, IL1RN, IL27RA, IL2RA, IL2RB, IL2RG, IL32, IL4I1, IL6R, IL7R, ILF2, IMP3, INPP4B, INSIG1, IPCEF1, IQSEC1, IRAG2, IRAK3, IRF1, IRF3, IRF4, IRF7, IRF8, IRF9, IRS2, ISCU, ISG15, ISG20, ITGA1, ITGA4, ITGAE, ITGAL, ITGAM, ITGAX, ITGB1, ITGB1BP1, ITGB2, ITGB7, ITGB8, ITK, ITM2A, ITM2B, ITPA, ITPR2, ITPRIPL2, ITSN2, JADE2, JAK1, JAK2, JAML, JARID2, JCHAIN, JDP2, JTB, JUNB, JUND, KANSL1, KAT6A, KBTBD2, KCNA3, KCNAB2, KCNE3, KCTD12, KDM2B, KDM4B, KDM5B, KDSR, KIAA0040, KIAA0930, KIF21A, KIF2A, KIR2DL4, KLF10, KLF13, KLF2, KLF3, KLF4, KLF6, KLF7, KLK1, KLRB1, KLRC1, KLRC4, KLRD1, KLRF1, KLRG1, KLRK1, KMO, KMT2A, KMT2C, KMT2E, KRR1, KRT10, KRTCAP2, KTN1, KYNU, L3MBTL3, LACTB, LAGE3, LAMP1, LAMP3, LAMTOR1, LAMTOR5, LAP3, LAPTM4A, LAPTM5, LASP1, LAT, LAT2, LBH, LBR, LCK, LCP1, LCP2, LDHA, LDHB, LEF1, LENG8, LEPROTL1, LFNG, LGALS1, LGALS2, LGALS3, LGALS9, LGMN, LHFPL2, LILRA4, LILRB1, LILRB2, LILRB3, LIMD1, LIMD2, LIME1, LITAF, LLPH, LMAN1, LMNB1, LMO2, LMO4, LMO7, LNPEP, LPAR6, LPCAT2, LPGAT1, LPIN2, LPL, LRBA, LRP1, LRPPRC, LRRC25, LRRFIP1, LRRFIP2, LRRK1, LRRK2, LSM14A, LSM2, LSM3, LSM5, LSM7, LSP1, LST1, LTA4H, LTB, LTV1, LUC7L3, LXN, LY6E, LY86, LY96, LYL1, LYN, LYPLA2, LYST, LYZ, M6PR, MACROD2, MACROH2A1, MAF, MAFA, MAFB, MAFF, MAFG, MAGOH, MAGOHB, MALT1, MAML3, MAN1A2, MAN2B1, MANBA, MANF, MAP1A, MAP1LC3B, MAP3K1, MAP3K14, MAP3K2, MAP3K20, MAP3K8, MAP4K4, MAPK8IP2, MAPKAP1, MAPKAPK3, MAPRE2, MARCKS, MARCKSL1, MARF1, MAST3, MAT2A, MAT2B, MATK, MATR3, MAX, MBD4, MBOAT7, MBP, MCL1, MCOLN1, MCTS1, MCUB, MDH1, MDM4, ME1, MEAF6, MECP2, MED13L, MED4, MEF2A, MEF2C, MEFV, METAP2, METRNL, METTL9, MFSD12, MGAT1, MGAT4A, MGLL, MGST3, MIB1, MIB2, MICAL1, MICOS10, MICU1, MID1IP1, MIDN, MIER1, MIF, MILR1, MIS18BP1, MKNK2, MLF2, MLLT6, MME, MMP25, MNAT1, MNDA, MOB1A, MOB1B, MOB3A, MOB3B, MPC2, MPEG1, MPLKIP, MPP1, MPPE1, MPST, MPZL1, MRAS, MREG, MRFAP1, MRPL1, MRPL14, MRPL15, MRPL20, MRPL23, MRPL33, MRPL34, MRPL40, MRPL51, MRPL52, MRPS16, MRPS21, MRPS33, MRPS34, MRPS6, MS4A1, MS4A4A, MS4A6A, MS4A7, MSANTD3, MSC, MSL2, MSL3, MSMO1, MSN, MSR1, MT1E, MT1X, MT2A, MTCL2, MTFP1, MTHFD2, MTHFS, MTIF3, MTPN, MTSS1, MVD, MXRA7, MYBL1, MYBL2, MYCBP2, MYDGF, MYH9, MYL11, MYL12A, MYL12B, MYL6, MYO1C, MYO1F, MYO1G, MYO5A, MYOF, MZT2B, N4BP1, N4BP2L2, NAA25, NAA38, NAA50, NAAA, NACA, NADK, NAGK, NAIP, NAMPT, NAP1L1, NAP1L4, NAPRT, NAV1, NBEAL2, NBN, NBR1, NCALD, NCAM1, NCF1, NCF2, NCF4, NCOA1, NCOA3, NCOA4, NCOA7, NCOR1, NCOR2, NCR3, NDFIP1, NDUFA1, NDUFA11, NDUFA12, NDUFA13, NDUFA2, NDUFA3, NDUFA5, NDUFA6, NDUFAB1, NDUFB1, NDUFB10, NDUFB11, NDUFB2, NDUFB4, NDUFB5, NDUFB7, NDUFB8, NDUFB9, NDUFC1, NDUFC2, NDUFS5, NDUFS6, NDUFS8, NDUFV2, NDUFV3, NEDD8, NEK8, NENF, NEURL1, NEXN, NFAM1, NFATC2, NFATC3, NFE2L1, NFE2L2, NFKB1, NFKBIA, NFKBIZ, NGLY1, NHERF1, NHP2, NIBAN1, NIBAN3, NINJ1, NIPBL, NIPSNAP2, NIT2, NKG7, NKTR, NLN, NLRC5, NME3, NMI, NMT1, NOL7, NOP53, NOTCH2, NPC2, NPL, NPM1, NQO1, NQO2, NR3C1, NR4A1, NR4A3, NREP, NRGN, NRIP1, NRP2, NRXN2, NSA2, NSD3, NSMCE3, NT5C3A, NUB1, NUCB2, NUCKS1, NUCLEOLIN, NUFIP2, NUP62, NUTF2, OAS1, OASL, OAZ1, OAZ2, OCIAD1, OCIAD2, ODC1, OFD1, OGA, OGFRL1, OLA1, OPN3, OPTN, ORAI2, OS9, OSBPL10, OSBPL11, OSBPL8, OSCAR, OST4, OSTC, OSTF1, OTUD1, OTULINL, P2RX1, P2RX4, P2RX7, P2RY10, P2RY13, P2RY14, P2RY6, P2RY8, PA2G4, PABPC4, PACSIN2, PADI2, PAG1, PAIP1, PAIP2, PAK1, PALLD, PALM2AKAP2, PAPSS2, PARK7, PARP1, PARP10, PARP11, PARP14, PARP15, PARP8, PARP9, PARVG, PATL2, PAX5, PBXIP1, PCBP1, PCBP2, PCED1B, PCMTD1, PCNP, PDAP1, PDCD10, PDCD4, PDCD5, PDCD6, PDE3B, PDE4A, PDE4D, PDE7A, PDGFD, PDIA6, PDLIM1, PEA15, PEBP1, PECAM1, PELI1, PET100, PFDN2, PFDN5, PFKFB4, PFN1, PGAM1, PGAP1, PGD, PGLS, PHACTR1, PHB1, PHB2, PHF11, PHF3, PHF5A, PHGDH, PHKB, PHPT1, PIEZO1, PIK3AP1, PIK3CD, PIK3IP1, PIK3R1, PIP4K2A, PITPNM1, PKIB, PKIG, PKM, PLA2G7, PLAAT3, PLAAT4, PLAC8, PLAGL2, PLBD1, PLCB2, PLCG2, PLD4, PLEK, PLEKHA2, PLEKHA3, PLEKHA5, PLEKHF2, PLEKHG1, PLEKHM2, PLEKHO1, PLEKHO2, PLIN2, PLP2, PLXDC2, PLXNB2, PLXNC1, PMAIP1, PMEPA1, PNISR, PNMT, PNP, PNPLA6, PNRC1, POGLUT1, POLR2I, POLR2L, POLR3GL, POMP, POU2AF1, POU2F2, PPA1, PPFIBP1, PPIA, PPIB, PPIF, PPM1F, PPM1K, PPM1L, PPP1CB, PPP1R12A, PPP1R14A, PPP1R14B, PPP1R15A, PPP1R15B, PPP1R16B, PPP1R2, PPP1R9B, PPP2R5A, PPP2R5C, PPP2R5E, PPP3CA, PPT1, PPWD1, PRAG1, PRAM1, PRCP, PRDM1, PRDM2, PRDM8, PRDX1, PRDX3, PRDX5, PREX1, PRF1, PRKACB, PRKAG2, PRKAR1A, PRKCA, PRKCB, PRKCD, PRKCE, PRKCH, PRKCQ, PRKD2, PRKD3, PRKDC, PRKX, PRMT1, PRMT2, PRP4K, PRPF38B, PRPF6, PRPSAP2, PRR5L, PRRC2B, PRRC2C, PRXL2A, PSAP, PSEN1, PSIP1, PSMA1, PSMA2, PSMA3, PSMA4, PSMA5, PSMA6, PSMA7, PSMB1, PSMB10, PSMB2, PSMB4, PSMB5, PSMB7, PSMB8, PSMB9, PSMC1, PSMC3, PSMD1, PSMD14, PSMD2, PSMD4, PSMD7, PSME1, PSME2, PSTPIP1, PSTPIP2, PTAFR, PTEN, PTGDR, PTGER4, PTGES3, PTGIR, PTGR1, PTMA, PTMS, PTP4A2, PTPN1, PTPN18, PTPN22, PTPN4, PTPN6, PTPRC, PTPRCAP, PTPRE, PTPRJ, PTPRS, PTRHD1, PURA, PVRIG, PXDC1, PXK, PXN, PYCARD, PYGL, PYHIN1, QKI, QPRT, RAB10, RAB11FIP1, RAB13, RAB18, RAB1A, RAB24, RAB27A, RAB29, RAB30, RAB31, RAB32, RAB37, RAB5IF, RAB7A, RAB8B, RAB9A, RABAC1, RABEP2, RABGAP1L, RAC1, RAC2, RACK1, RAD21, RAD23A, RALA, RALB, RALBP1, RALGDS, RALGPS2, RAMP1, RAN, RANBP2, RAP1A, RAP1B, RAPGEF6, RARA, RASA2, RASAL3, RASGEF1B, RASGRP1, RASGRP2, RASGRP4, RASSF1, RASSF2, RASSF4, RASSF5, RASSF6, RBM12, RBM3, RBM34, RBM38, RBM43, RBM47, RBM8A, RBMS1, RBMX, RBPJ, RC3H1, RCAN3, RCSD1, RDX, REEP5, REL, RELB, RELL1, RELT, REPIN1, RERE, RESF1, RETN, RETREG3, REX1BD, RFC1, RFK, RFTN1, RGCC, RGL1, RGS10, RGS18, RGS19, RGS2, RHEB, RHOA, RHOB, RHOC, RHOG, RHOH, RHOQ, RHOU, RILPL2, RIN2, RIN3, RIOK3, RIPK2, RIPOR2, RIT1, RNASE6, RNASEK, RNASET2, RNF125, RNF13, RNF130, RNF135, RNF141, RNF144B, RNF145, RNF149, RNF166, RNF167, RNF168, RNF19A, RNF19B, RNF213, RNF5, RNH1, RNPEP, ROMO1, RORA, RP2, RPA2, RPA3, RPAIN, RPAP3, RPF1, RPLP0, RPLP1, RPLP2, RPSA, RRAGC, RRAS, RRBP1, RSAD2, RSBN1, RSBN1L, RSL1D1, RSL24D1, RSRP1, RSU1, RTCB, RTF1, RTN3, RTN4, RTRAF, RUBCNL, RUFY3, RUNX2, RUNX3, RWDD1, S100A10, S100A11, S100A4, S100A6, S100A8, S100A9, S1PR1, S1PR4, S1PR5, SAMD3, SAMD9, SAMD9L, SAMHD1, SAMSN1, SARAF, SARNP, SASH3, SAT1, SAT2, SATB1, SAXO6, SBDS, SCAF11, SCAMP2, SCAND1, SCARB2, SCIMP, SCML4, SCN9A, SCP2, SCT, SDCBP, SDHAF2, SDHD, SEC11A, SEC11C, SEC13, SEC14L1, SEC61B, SEC61G, SEC62, SECTM1, SEL1L3, SELENOF, SELENOH, SELENOK, SELENOS, SELENOW, SELL, SEM1, SEMA4A, SEMA4B, SEMA4D, SEPHS2, SEPTIN1, SEPTIN11, SEPTIN6, SEPTIN7, SERBP1, SERINC3, SERP1, SERPINA1, SERPINB1, SERPINB6, SERPINB9, SERPINF1, SESN3, SET, SETBP1, SETX, SF3B1, SF3B2, SF3B5, SF3B6, SGK1, SGTB, SH2B3, SH2D1A, SH2D1B, SH2D2A, SH2D3C, SH3BGRL, SH3BGRL3, SH3BP1, SH3BP2, SH3BP5, SHISA5, SHTN1, SIGLEC10, SIGLEC14, SIK1, SINHCAF, SIPA1L1, SIRPA, SKAP1, SKAP2, SKIL, SKP1, SLA, SLA2, SLAMF7, SLC11A1, SLC15A3, SLC15A4, SLC16A3, SLC20A1, SLC24A4, SLC25A3, SLC25A5, SLC2A6, SLC31A2, SLC38A1, SLC3A2, SLC40A1, SLC41A2, SLC43A2, SLC43A3, SLC44A1, SLC44A2, SLC4A7, SLC6A6, SLC75A1, SLC7A11, SLC7A7, SLC8A1, SLC9A9, SLCO2B1, SLCO3A1, SLCO5A1, SLFN12L, SLFN5, SLIRP, SMAP1, SMAP2, SMARCB1, SMARCE1, SMC3, SMC6, SMCHD1, SMCO4, SMDT1, SMIM14, SMIM3, SMNDC1, SNN, SNRK, SNRNP27, SNRPB2, SNRPD1, SNRPD2, SNRPD3, SNRPE, SNRPF, SNRPG, SNU13, SNW1, SNX10, SNX18, SNX2, SNX8, SNX9, SOD1, SOD2, SON, SORL1, SOS1, SOX4, SOX5, SP100, SP110, SP140, SP140L, SPAG7, SPATA13, SPATS2L, SPCS1, SPCS2, SPECC1, SPI1, SPIB, SPINT2, SPN, SPOCK2, SPON2, SPOPL, SPRED2, SPRY2, SPTAN1, SPTBN1, SQLE, SQOR, SQSTM1, SRC, SREBF2, SRGAP2, SRGN, SRI, SRP14, SRP9, SRPK2, SRPRA, SRRM1, SRRM2, SRSF5, SRSF7, SRSF9, SRXN1, SS18L2, SSBP1, SSBP3, SSBP4, SSH2, SSR1, SSR2, SSR4, SSRP1, SSU72, ST13, ST6GAL1, ST6GALNAC4, ST6GALNAC6, STAG2, STAP1, STARD7, STAT1, STAT4, STAT6, STK10, STK17A, STK17B, STK38, STK38L, STK4, STMN1, STMN3, STMP1, STOM, STRBP, STUB1, STX11, STX17, STX7, STXBP2, STYK1, SUB1, SULF2, SUMO1, SUMO2, SUMO3, SUN2, SUPT16H, SUPT4H1, SVIP, SWAP70, SYAP1, SYF2, SYK, SYN1, SYNE1, SYNE2, SYNGR2, SYTL2, SYTL3, TAB2, TACC1, TAF15, TAF1D, TAF7, TAGAP, TALDO1, TAMALIN, TANK, TAOK3, TAP1, TAPBP, TAPBPL, TARS1, TAX1BP1, TAX1BP3, TBC1D10C, TBC1D22A, TBC1D4, TBC1D8, TBC1D9, TBCA, TBCB, TBCC, TBL1X, TBL1XR1, TBX21, TBXAS1, TC2N, TCEA1, TCF25, TCF3, TCF4, TCF7, TCF7L2, TCIRG1, TCL1A, TCTN3, TECR, TENT4B, TENT5A, TERF2IP, TES, TESC, TET2, TFEB, TFEC, TFG, TFPI, TFRC, TGFB1, TGFBI, TGFBR2, TGFBR3, TGFBR3L, THBS1, THEMIS, THEMIS2, THOC7, THRAP3, THUMPD1, THYN1, TICAM1, TIFAB, TIGIT, TIMM13, TIMM8B, TIMP1, TIMP2, TINF2, TJP2, TKT, TLE1, TLE4, TLE5, TLR1, TLR2, TLR4, TLR7, TMA16, TMA7, TMBIM4, TMC8, TMCC3, TMCO1, TMED2, TMED8, TMEM109, TMEM119, TMEM123, TMEM126B, TMEM131, TMEM14B, TMEM14C, TMEM154, TMEM160, TMEM165, TMEM170B, TMEM176A, TMEM176B, TMEM238, TMEM243, TMEM256, TMEM258, TMEM259, TMEM268, TMEM35B, TMEM45A, TMEM50A, TMEM59, TMEM97, TMPO, TMSB10, TMSB4X, TMX3, TMX4, TNF, TNFAIP2, TNFAIP3, TNFAIP8, TNFRSF13B, TNFRSF13C, TNFRSF14, TNFRSF18, TNFRSF1B, TNFSF10, TNFSF13, TNFSF13B, TNFSF14, TNIK, TNPO1, TNRC6B, TNRC6C, TOB1, TOMM20, TOMM5, TOMM6, TOMM7, TOP1, TOP2B, TPI1, TPM3, TPM4, TPP2, TPPP3, TPR, TPST2, TPT1, TRA2A, TRA2B, TRABD, TRAF1, TRAF3IP3, TRAF4, TRAFD1, TRANK1, TRAPPC1, TRAT1, TREM1, TREML1, TRIB1, TRIM16, TRIM22, TRIM44, TRIM8, TRIO, TRIR, TRMT1, TRMT112, TSC22D3, TSEN54, TSPAN13, TSPAN14, TSPAN3, TSPAN33, TSPO, TSPYL1, TST, TSTD1, TTC3, TTC38, TTC39A, TTC39C, TTYH3, TUBA1A, TUBA1B, TUBA1C, TUBA4A, TUBB, TUBB2A, TUBB4B, TUBB6, TUFM, TUT4, TUT7, TVP23A, TXK, TXN, TXNDC17, TXNIP, TXNL1, TXNRD1, TYMP, TYROBP, U2AF1, U2SURP, UBA52, UBALD2, UBASH3B, UBC, UBD, UBE2A, UBE2B, UBE2D2, UBE2E2, UBE2F, UBE2I, UBE2J1, UBE2K, UBE2L6, UBE2R2, UBE2V1, UBL3, UBL5, UBQLN2, UBTF, UBXN1, UBXN11, UCHL1, UFC1, UFM1, UGCG, UGP2, UHMK1, UNC119, UNC93B1, UPP1, UQCR10, UQCRB, URI1, USF2, USP12, USP15, USP24, USP28, USP36, UTRN, UVRAG, UXT, VAMP2, VAMP8, VAPA, VASP, VAV3, VCAN, VCL, VCP, VDAC1, VDAC2, VDAC3, VEGFB, VIM, VMA21, VMP1, VOPP1, VPS29, VPS37B, VPS4B, VPS53, VRK2, VSIR, VWA1, WARS1, WASF2, WASHC4, WBP11, WDFY1, WDFY2, WDFY3, WDFY4, WDR1, WDR82, WDR83OS, WIPF1, WNT10A, WNT5A, WSB1, WSB2, WTAP, XAF1, XBP1, XIAP, XRCC5, XRCC6, XRN1, YBX1, YBX3, YPEL2, YPEL3, YTHDC2, YWHAB, YWHAE, YWHAG, YWHAQ, ZAP70, ZBP1, ZBTB1, ZBTB16, ZBTB18, ZBTB38, ZBTB4, ZBTB44, ZBTB7A, ZBTB7B, ZC3H15, ZC3H7A, ZC3H8, ZC3HAV1, ZDHHC1, ZDHHC21, ZEB2, ZFAND2A, ZFAND5, ZFAT, ZFHX3, ZFP36, ZFP36L1, ZFP36L2, ZMAT2, ZMIZ1, ZNF106, ZNF22, ZNF267, ZNF292, ZNF366, ZNF385A, ZNF395, ZNF428, ZNF503, ZNF641, ZNF683, ZNF703, ZNF827, ZNG1A, ZNHIT6, ZRANB2, ZSWIM6, ZYX
Column: 12864_2024_11030_MOESM5_ESM.xlsx-Chimpanzee-gene

Genes (332): ABHD17A, ABLIM1, ACOD1, ACTA2, ADAMTS14, ADGRG6, AGAP1, ALOX5, ANGPTL1, ANKH, ANKRD9, ANXA3, AOAH, APBA2, APLP2, APMAP, AR, ARG2, ARHGAP42, ARHGAP6, ARL4D, ARL5C, ARMC3, ARPP21, ARSB, ASAP2, ATP1B1, ATP6V1B2, BACE2, BCL11B, BLK, BMP6, BST1, CA2, CACNA2D3, CADM1, CALML4, CAMK4, CASS4, CAVIN2, CD36, CD3E, CD40LG, CD9, CDA, CDK14, CGNL1, CHST12, CHST15, CIB2, CLIC4, CNR2, COBL, COCH, COL4A3, COL9A2, CRISPLD2, CRYL1, CRYM, CSF1, CSF1R, CSF3R, CTDSPL, CTTN, CX3CR1, DAB2, DAPK1, DAPK2, DEPTOR, DHRS3, DLG5, DMTN, DNASE1L3, DNM3, DNTT, DPF3, DTHD1, DTNA, DUSP10, DUSP6, DYSF, EEPD1, EFNB2, EGF, EGFR, EGR1, ELOVL6, ELOVL7, EMB, EMILIN2, EML6, ENKUR, EOMES, EPHA2, EVI5, F10, F13A1, F3, FAM20C, FBXL5, FLNB, FMNL2, FN1, FRMD8, G0S2, GARNL3, GATA2, GFI1B, GK5, GLT1D1, GMPR, GNAL, GNB4, GPM6A, GPR162, GRAP2, GRHL1, GRIA3, GRM8, GUCY1B1, GUCY2D, GUSB, GZMA, HDC, HELB, HEXA, HIVEP2, HNMT, HOMER2, HOPX, HOXA7, HVCN1, IDH1, IGF2BP3, IL18R1, IL1R2, IL6ST, ITGA6, ITGB5, ITK, ITPKB, JCHAIN, KCNE3, KCNK10, KCTD19, KIRREL3, KLF9, LAMP1, LAMP2, LARGE1, LDLRAD3, LEF1, LGALS12, LGR6, LLGL2, LMNA, LMNB1, LPAR1, LRRK2, LRRN3, LTBP1, LYAR, MAFB, MAPK13, MATK, MCUB, MEIS1, METRNL, MGLL, MICAL3, MIF4GD, MLLT3, MMD, MPP1, MTURN, MXD1, MYBL1, MYCL, MYCT1, MYL9, MYLK, MZB1, NAP1L1, NCALD, NCAM1, NCF2, NCKAP5, NEK6, NELL2, NEXN, NFAM1, NFKBIZ, NINJ1, NPL, NR3C2, NRG1, NRP1, NSG2, NT5M, ODC1, OGFRL1, OSBPL10, OSBPL3, OSBPL5, OXNAD1, P2RX5, P2RY1, P2RY14, PALD1, PAPLN, PARP1, PAX5, PCSK6, PDE5A, PDGFA, PDGFD, PHEX, PHOSPHO1, PID1, PIK3IP1, PIP5K1B, PLBD1, PLCL1, PLEK, PLEKHG1, PLIN2, PLOD3, PLXDC2, PLXNB2, PMF1, PMP22, PPM1J, PPP2R2B, PRDM1, PRKAR2B, PROS1, PRR5L, PTCH1, PTPRS, RAB30, RALGPS2, RASD1, RASGRP3, RASSF8, RCAN3, REL, RETREG1, RGS18, RGS2, RGS7, RGS9, RHOBTB1, RHOC, RIN2, RUNX2, RUNX3, RXRA, SAMD3, SCAMP5, SCML2, SCNN1A, SERPINE1, SERPINF1, SGCD, SLC16A3, SLC24A4, SLC35F3, SLC38A11, SLC40A1, SLC41A2, SLC43A2, SLC7A5, SMAD7, SMC4, SMIM3, SMOC1, SMOX, SMPD3, SMPDL3A, SNN, SNX2, SOX5, SPARC, SPNS3, SPRY2, SRGAP3, SRPK1, ST18, ST3GAL5, ST8SIA6, SYN3, SYTL3, SYTL4, TACSTD2, TAL1, TBC1D8, TDRP, TESPA1, TEX2, TF, TFPI, TGFB2, TGFBI, TGFBR3, THBS1, THY1, TIMP2, TKT, TLR4, TMTC2, TNF, TNFAIP2, TNFRSF1B, TNFRSF21, TOGARAM2, TPD52, TSHZ2, TSPAN9, TTC38, TTC39A, TUBB1, UGCG, UPB1, USP28, USP6NL, UTRN, VWF, WDFY3, WDFY4, XK, ZBTB46, ZFAT
Column: 12864_2024_11030_MOESM7_ESM.xlsx-Table_S6-Unnamed_2

Genes (466): ABCB1, ABHD17A, ABLIM1, ABLIM3, ACOD1, ACRBP, ACTA2, ADGRG1, ADGRG6, ADPGK, ADRB2, AGAP1, AJAP1, ALOX5, ANGPTL1, ANKH, ANKRD9, AOAH, APBA2, APLP2, APMAP, APP, ARAP3, ARG2, ARHGAP24, ARHGAP42, ARHGAP6, ARHGEF10L, ARMC3, ARPP21, ARSB, ASAP2, ATP1B1, ATP6V1B2, BACE2, BANK1, BATF3, BCL11B, BEND6, BLK, BMP6, BNC2, BSPRY, BST1, C1QA, C1QB, C1QC, CA2, CACNA2D3, CADM1, CALML4, CAMK1, CAMK4, CASS4, CCR7, CCR9, CCSER1, CD14, CD200, CD248, CD28, CD36, CD3E, CD40, CD40LG, CD6, CD7, CD79B, CD9, CDA, CDK14, CDKN1A, CEBPB, CEBPD, CEP78, CFD, CGNL1, CHST12, CHST15, CIB2, CITED4, CKB, CLDN5, CLIC4, CLU, CMKLR1, CNR2, CNTNAP2, COL4A3, COL4A4, COL9A2, COMT, CRISPLD2, CRYL1, CRYM, CSF1, CSF1R, CSF3R, CST7, CTDSPL, CTTN, CX3CR1, CXCR5, CYBB, CYP1B1, CYP46A1, DAB2, DACH1, DAPK1, DAPK2, DBI, DDOST, DEPTOR, DGKA, DGKG, DHRS3, DLG5, DMTN, DMXL2, DNAH8, DNASE1L3, DNM3, DNTT, DOK3, DPEP2, DPF3, DTNA, DUSP10, DUSP6, DYSF, EBF1, EDNRB, EEIG1, EEPD1, EFNB2, EGR1, ELOVL6, EMB, EMILIN2, EML6, ENKUR, EOMES, EPHB1, EVI5, F10, F13A1, F5, FABP4, FABP7, FAM20C, FASLG, FAXDC2, FBXL5, FGR, FLNB, FMNL2, FN1, FNTB, G0S2, GARNL3, GAS6, GATA2, GCNT2, GFI1B, GK5, GLT1D1, GMPR2, GNAL, GNB4, GNG11, GNGT2, GNPTAB, GP9, GPR162, GPR39, GRAP2, GRHL1, GRM8, GSR, GUSB, GZMA, HCK, HDC, HELB, HEXA, HGD, HGSNAT, HIVEP2, HK3, HOMER2, HOPX, HOXA7, HTR7, HVCN1, IDH1, IFITM10, IFNG, IFNGR2, IGF2BP3, IGFBP3, IL12RB2, IL18R1, IL18RAP, IL2RB, IL6ST, IL7, IL7R, INAFM2, INPP4B, ITGA2, ITGA2B, ITGA6, ITGB3, ITGB5, ITK, ITSN1, JAKMIP2, JCHAIN, KBTBD11, KCNK7, KHDRBS2, KIF13A, KIRREL3, KLF9, KLHL14, LAG3, LAMP1, LAMP2, LAMP5, LARGE1, LARGE2, LDLRAD3, LEF1, LGR6, LIF, LLGL2, LMNB1, LRP1, LRP8, LRRK2, LRRN3, LTBP1, LYAR, MAFB, MAL, MAN1C1, MAP1A, MAPK13, MATK, MCUB, MED12L, MEIS1, METRNL, MGLL, MICAL2, MICAL3, MIF4GD, MLLT3, MLXIPL, MMD, MMP9, MPP1, MSRB1, MTURN, MXD1, MYBL1, MYCL, MYCT1, MYL9, MYLK, MZB1, NAP1L1, NAV1, NCALD, NCF2, NCKAP5, NEK6, NELL2, NEXN, NFKBIZ, NINJ1, NMNAT1, NPL, NR3C2, NRARP, NRG1, NRGN, NRP1, NSG2, NT5M, OGFRL1, OSBPL10, OSBPL3, OSBPL5, OXNAD1, P2RX5, P2RY1, P2RY12, P2RY14, PALD1, PAPLN, PAQR5, PARP1, PAWR, PAX5, PBX1, PCDH9, PCSK6, PDE5A, PDLIM1, PEAR1, PGRMC1, PHLDA1, PHOSPHO1, PID1, PIK3IP1, PIP5K1B, PLBD1, PLCB4, PLCL1, PLD4, PLEK, PLEKHF1, PLEKHG1, PLEKHG3, PLIN2, PLPP5, PLXDC1, PLXDC2, PLXNA4, PLXNB2, PMP22, POFUT4, POLD4, POU2AF1, PPFIA4, PPM1J, PPP2R2B, PRDM1, PRF1, PRKAR2B, PROS1, PRR5L, PTCH1, PTGS1, PTPRF, PTPRS, RAB30, RALGPS2, RASD1, RASGRP3, RASSF1, RASSF8, RCAN3, REL, RGS18, RGS2, RGS6, RGS7, RGS9, RHOBTB1, RHOC, RIMS3, RIN2, RUNX2, RUNX3, RXRA, S100A1, SCAMP5, SCARA5, SCML2, SCNN1A, SDC3, SDF2L1, SERPINF1, SERPING1, SGCD, SGMS2, SH3BGR, SH3BGRL2, SH3D19, SHD, SLC12A3, SLC16A3, SLC24A4, SLC35F3, SLC40A1, SLC41A2, SLC43A2, SLC7A11, SLC7A5, SMC4, SMIM3, SMIM5, SMOC1, SMOX, SMPD3, SMPDL3A, SNN, SNX2, SNX22, SOX5, SPATS2L, SPNS3, SPRY2, SRGAP3, SRPK1, SSPN, ST18, ST3GAL5, STAP1, STON2, SWAP70, SYN3, SYTL2, SYTL3, SYTL4, TAL1, TBC1D8, TBX21, TBXAS1, TCF7, TCN2, TDRP, TEX2, TF, TFPI, TGFB2, TGFBI, TGFBR3, THBS1, THEMIS, TIMP2, TKTL1, TLR4, TMEM132B, TMEM141, TMTC2, TNFRSF13B, TNFRSF13C, TNFRSF21, TNFRSF9, TNS1, TOGARAM2, TPD52, TPM1, TRAT1, TRPM2, TSHZ2, TTC39A, TUBB1, UGCG, UPB1, USP28, USP6NL, UTRN, VCAN, VIL1, VWF, WDFY3, WDFY4, XK, YWHAH, ZBTB46, ZFAT, ZNF366
Column: 12864_2024_11030_MOESM7_ESM.xlsx-Table_S6-Unnamed_3

Genes (590): ABCB4, ABHD17A, ABLIM1, ACOD1, ACRBP, ACTA2, ADAM28, ADAMTS14, ADGRE1, ADGRG1, ADGRG6, ADPGK, ADRB2, AGAP1, AJAP1, ALOX12, ALOX15, ALOX5, ANGPTL1, ANKH, ANKRD9, ANXA3, AOAH, APLP2, APMAP, APOE, APP, AR, ARAP3, ARG2, ARHGAP24, ARHGAP42, ARHGAP6, ARHGEF10L, ARL4D, ARPP21, ARSB, ASAP2, ASPRV1, ATP1B1, ATP2A1, ATP6V1B2, BACE2, BANK1, BATF3, BCAM, BCL11B, BLK, BLVRB, BMP6, BNC2, BSPRY, BST1, BST2, BTLA, C1QC, C3AR1, C5AR1, CA2, CABP5, CADM1, CALML4, CAMK1, CAMK4, CAMP, CASS4, CAVIN2, CCR7, CCR9, CCRL2, CCSER1, CD101, CD14, CD22, CD27, CD28, CD36, CD3D, CD3E, CD3G, CD40LG, CD5, CD5L, CD7, CD79A, CD79B, CD83, CD9, CD93, CDA, CDH1, CDHR5, CDK14, CDKN1A, CEBPB, CEBPD, CEBPE, CEP78, CFD, CFP, CGNL1, CHD3, CHST12, CHST15, CHST8, CIB2, CIITA, CITED4, CKB, CLDN5, CLEC12A, CLEC1B, CLEC9A, CLIC4, CMKLR1, CMTM5, CNR2, CNTNAP2, COCH, COL4A3, COL4A4, COMT, CRISPLD2, CRYL1, CRYM, CSF1, CSF1R, CSF3R, CST7, CTDSPL, CTSW, CTTN, CX3CR1, CXCL10, CXCR5, DAB2, DACH1, DAPK1, DAPK2, DAPL1, DDOST, DEPTOR, DGAT1, DGKA, DGKG, DHRS3, DHRS9, DLG5, DMTN, DMXL2, DNAH8, DNASE1L3, DNM3, DOK3, DPF3, DTHD1, DUSP10, DUSP6, EBF1, ECM1, EDNRB, EEPD1, EFNB2, EGF, EGR1, ELOVL6, EMB, EMILIN2, EML6, ENHO, EOMES, EPHA2, ESAM, EVI5, F13A1, F3, F5, FABP7, FAM20C, FASLG, FAXDC2, FBXL13, FBXL5, FCER1A, FCGRT, FCMR, FCRLA, FGFR1, FGR, FLNB, FMNL2, FN1, FNTB, FRMD8, G0S2, GAPT, GARNL3, GAS2L1, GAS6, GATA1, GATA2, GFI1B, GK5, GLT1D1, GMPR, GNAL, GNAZ, GNB4, GNG11, GNGT2, GNPTAB, GP1BA, GP6, GP9, GPM6A, GRAP2, GRHL1, GRINA, GSR, GUCY1B1, GUCY2D, GUSB, GZMA, HCK, HDC, HELB, HEMGN, HEXA, HGD, HGSNAT, HIVEP2, HK3, HNMT, HOMER2, HOPX, HOXA7, HTR7, HVCN1, IDH1, IER3, IFITM10, IFNG, IFNGR2, IGF2BP3, IGFBP3, IGFBP4, IL12RB2, IL18RAP, IL1A, IL1B, IL1R2, IL1RN, IL27RA, IL2RB, IL6, IL6ST, IL7R, INAFM2, INPP4B, IRAK3, ITGA2, ITGA2B, ITGA6, ITGAM, ITGB3, ITGB5, ITK, ITPKB, ITSN1, JAKMIP2, JCHAIN, KBTBD11, KCNE3, KCNK1, KIF13A, KLF9, KLHL14, KLHL33, LAG3, LAIR1, LAMP1, LAMP2, LARGE1, LAT, LCN2, LDLRAD3, LEF1, LGALS12, LGALS3BP, LIF, LLGL2, LMNA, LMNB1, LPAR1, LPL, LRP1, LRP1B, LRP8, LRRC26, LRRC36, LRRK2, LRRN3, LST1, LTBP1, LYAR, MAFB, MAL, MAN1C1, MAP1A, MAPK13, MATK, MCUB, MED12L, MEFV, MEGF9, MEIS1, METRNL, MFAP3L, MGLL, MICAL2, MICAL3, MIF4GD, MLLT3, MMD, MMP25, MMP8, MMP9, MPP1, MRC1, MS4A1, MSR1, MSRB1, MTURN, MXD1, MYBL1, MYCL, MYCT1, MYL4, MYL9, MZB1, NAP1L1, NAV1, NCALD, NCAM1, NCF2, NCKAP5, NDRG2, NEK6, NELL2, NEXN, NFAM1, NFKBIZ, NINJ1, NKG7, NLRP12, NLRP3, NOSIP, NPL, NR3C2, NRARP, NRG1, NRGN, NRP1, NT5M, NUPR1, OAS3, ODC1, OGFRL1, OLR1, OSBPL10, OSBPL3, OSBPL5, OSM, OXNAD1, P2RX5, P2RY1, P2RY12, P2RY14, PACSIN1, PADI4, PALD1, PAPLN, PAQR5, PARP1, PAWR, PAX5, PBX1, PCSK6, PDE5A, PDGFA, PDGFD, PDLIM1, PDZK1IP1, PGRMC1, PHEX, PHLDA1, PHOSPHO1, PID1, PIK3IP1, PIP5K1B, PIR, PKIB, PKIG, PLAUR, PLBD1, PLCB4, PLCL1, PLD4, PLEK, PLEKHF1, PLEKHG1, PLEKHG3, PLIN2, PLOD3, PLPP5, PLXDC1, PLXDC2, PLXNB2, PMF1, PMP22, POFUT4, POLD4, POU2AF1, POU2F2, PPFIA4, PPM1J, PPP2R2B, PRAM1, PRDM1, PRF1, PRKAR2B, PROS1, PRR5L, PRSS23, PTCH1, PTCRA, PTGDR, PTGIS, PTGS1, PTPRF, PTPRS, RAB27B, RAB30, RAB3D, RALGPS2, RASD1, RASGRP3, RASGRP4, RASSF1, RASSF8, RCAN3, REL, RETREG1, RGS18, RGS2, RGS3, RGS6, RGS9, RHOBTB1, RHOC, RIMS3, RIN2, RUNX2, RUNX3, RXRA, S100A8, S1PR5, SAMD3, SATB1, SCML2, SCN1B, SDC3, SDF2L1, SELENON, SELP, SERPINB2, SERPINE1, SERPINF1, SERPING1, SGMS2, SHD, SLC11A1, SLC12A3, SLC16A3, SLC24A4, SLC40A1, SLC41A2, SLC43A2, SLC7A11, SLC7A5, SLC7A7, SLCO4C1, SMAD7, SMC4, SMIM3, SMIM5, SMOX, SMPDL3A, SNN, SNX22, SOX5, SPARC, SPATS2L, SPRY2, SPX, SRGAP3, SRPK1, SSPN, ST3GAL5, ST8SIA6, STAP1, STON2, SWAP70, SYN3, SYTL2, SYTL3, SYTL4, TACSTD2, TAL1, TBC1D8, TBX21, TBXAS1, TCF7, TCN2, TESPA1, TEX2, TFPI, TGFB1I1, TGFB2, TGFBI, TGFBR3, THBS1, THEM4, THEMIS, TIFAB, TIMD4, TIMP2, TKT, TLR2, TLR4, TMEM141, TMEM176B, TMEM40, TMTC2, TNF, TNFAIP2, TNFRSF13B, TNFRSF13C, TNFRSF17, TNFRSF1B, TNFRSF21, TNFRSF9, TNFSF13, TNFSF4, TNNC2, TNS1, TOGARAM2, TPD52, TPM1, TPM2, TRAPPC3L, TREML1, TRIM58, TRPM2, TSC22D1, TSHZ2, TSPAN9, TSPOAP1, TTC16, TTC38, TTC39A, TUBB1, TYMP, UPB1, USP28, USP6NL, UTRN, VCAN, VIL1, VPREB3, VWF, WDFY3, WDFY4, XK, YWHAH, ZBTB46, ZC3HAV1, ZFAT, ZNF185, ZNF366
Column: 12864_2024_11030_MOESM7_ESM.xlsx-Table_S6-Unnamed_4

Paper: PMC11613757 (part 8 of 9)
